Gene lists read by software from the paper's tables and supplementary files (Rummagene). Names were converted to human gene symbols, whatever the organism studied; row order is not kept.

Genes (21): ADH1B ALDH2 CDKN1A CYP1A1 CYP2E1 ERCC2 GSTM1 GSTT1 IL23R MDM2 MMP13 MMP9 MTHFR NQO1 PLCE1 PTEN RAD51 TERT TP53 XPA XRCC1
Column: 12885_2024_12370_MOESM2_ESM.docx-0-Table_S1_SNPs_identified_from_the_meta-analysis

Genes (11): ADH1B CDKN1A CYP1A1 CYP2E1 ERCC2 IL23R MMP13 NQO1 PLCE1 TERT TP53
Column: 12885_2024_12370_MOESM2_ESM.docx-2-Table_S3_Heterogeneity_test_and_evaluation_of_reliability_for_genetic_variants_significantly_associated_with_esophageal_cancer_risk; 12885_2024_12370_MOESM2_ESM.docx-3-Tabel_S4_Epidemiological_effect_estimation_for_the_relationship_between_genetic_variants_and_esophageal_cancer

Paper: PMC11100074
